Paper: PMC10619684
Source: Rummagene, which extracts columns of genes from supplementary tables. Genes are given as human symbols even where the study used another organism, and not in the table's order.

Column: Table_4.xlsx-Sheet1-Unnamed_1
Caption: Click here for additional data file
Genes (138): CENPF, UBE2C, CKAP5, CKS1B, WDR76, RAD51, GZMK, MRPL36, CCNE2, MCM5, GZMA, BCL2L1, LAG3, CKAP2, MSH2, UNG, BUB1, PSRC1, BBC3, UHRF1, BLM, G2E3, EXO1, TNFRSF18, SMC4, BCL2A1, CCNB2, PCNA, TACC3, ICOS, CDCA8, GZMH, CENPA, NUF2, BHLHE40, MCM4, EGR1, RAD51AP1, UBR7, NKG7, BCL2L2, NCAPD2, ANP32E, TIGIT, BCL2L11, KIF11, CD160, IKZF2, BIRC5, FGFBP2, CDK1, HMMR, NEK2, CTCF, RRM2, MCM7, SLBP, CDCA3, KIF23, FCGR3A, DSCC1, PIMREG, GNLY, POLR1B, CHAF1B, BAK1, AURKA, TUBB4B, BAD, ATAD2, CDCA2, CDC45, CDC25C, CBX5, GZMB, POLA1, BAX, HMGB2, GAS2L3, KLRG1, DTL, GMNN, AURKB, CENPU, KIF2C, BCL2, FEN1, PDCD1, NASP, POLD3, CKAP2L, CLSPN, ECT2, TNFRSF4, MKI67, TIPIN, KLRD1, HJURP, NUSAP1, MCL1, RANGAP1, GINS2, RFC2, BIK, CENPE, DLGAP5, TOP2A, MCM6, TMPO, USP1, GZMM, CDC6, RRM1, FASLG, ANLN, EGR2, TPX2, TTK, PRIM1, JPT1, NDC80, CD69, KIF20B, E2F8, CD44, TYMS, HAVCR2, CASP8AP2, LBR, HELLS, PMAIP1, CDCA7, BID, PRF1, CDC20, CTLA4, CKS2, GTSE1
